Paper: PMC8376429
Source: Rummagene, which extracts columns of genes from supplementary tables. Genes are given as human symbols even where the study used another organism, and not in the table's order.

Column: 9993518.f1.docx-0-Target_Gene
Caption: Table S1: the class, natural source, active ingredient, the affected cancer type(s), target gene(s), gene expression status, cell line used in the experimental study, and corresponding PubMed link are listed  Click here for additional data file
Genes (105): MAPK14 CHST7 STAT3 HLA-DRB1 TP53 PARP1 PDHB MTOR PBK CDC25C MRE11 SMAD3 TNFSF10 H2AX TOP1 IL1B TRAF1 ROS1 BIRC3 ERBB3 GADD45A HMGCR MAPK3 CDK6 MYB NOS2 MCL1 EPHX1 ATP8A2 NFATC3 MGST2 CDK2 PRDX6 TGFA BCL2 CHST5 RBL1 IL6 CHEK2 MYC ATM CCND1 PPARG EXO1 XIAP PARG PIK3CD BAX PTGS2 MMP2 CDK1 TGFB1 FAS BID CXCL8 EGFR ABCF2 FASLG CDKN1A BIRC5 POLR2A JUN MDM2 SERPINE1 TIMP2 CASP8 TIMP1 RB1 BAK1 NFKB1 ICAM1 FOS CASP3 E2F1 TNF CCNE1 CTNNB1 VEGFA EPHB2 IL10 ERBB2 SMAD2 CFLAR HSPA5 CDKN1B SKP2 MAPK9 IL4 POLR2C HRH3 CASP9 BCL2L1 CASP7 GSTP1 BAD MAPK8 CCNB1 AKT1 CHST6 BIRC2 CCND3 SREBF2 MAPK1 CDK4 MMP9

Column: OMCL2021-9993518.nxml--Gene
Caption: was generated (Figure 4) based on the identified DEGs in diverse cancer tissue samples (**Table 2**)  Differentially expressed genes in diverse TCGA-derived cancersATMBADBAK1BAXBCL2BCL2L1BIRC5CASP3CASP7CASP9CCNB1CCND1CCND3CDC25CCDK1CDK2CDK4CDKN1ACHEK2CXCL8E2F1HLA-DRB1JUNMAPK1MAPK3MAPK8MDM2MMP2MMP9MTORMYCNFKB1NOS2PARP1PIK3CDPTGS2RB1SERPINE1SMAD3TGFB1TIMP2TNFSF10TP53TRAF1XIAP
Genes (45): SMAD3 MAPK3 MAPK1 MAPK8 CXCL8 TNFSF10 CASP7 CASP9 BAX SERPINE1 MYC MMP9 XIAP JUN TGFB1 MDM2 CCND1 PIK3CD E2F1 BCL2L1 BAK1 CDK4 CASP3 PTGS2 CDC25C TP53 CDKN1A TRAF1 ATM RB1 CDK1 HLA-DRB1 BIRC5 MMP2 CDK2 CHEK2 BCL2 NOS2 PARP1 MTOR BAD CCNB1 CCND3 NFKB1 TIMP2
